Paper: PMC7021762
Source: Rummagene, which extracts columns of genes from supplementary tables. Genes are given as human symbols even where the study used another organism, and not in the table's order.

Column: 41598_2020_59036_MOESM2_ESM.xlsx-Sheet1-genes; 41598_2020_59036_MOESM3_ESM.xlsx-Foglio1-genes
Caption: were computed on all available gene networks for 926 BC patients (see Supplementary Table **ST1**)  Supplementary Table ST1
Genes (804): ABI2, ABL1, ABL2, ACTB, ACTG1, ACTN1, ACTN4, ADORA2A, AFDN, AKT1, AKT2, AKT3, AMBRA1, AMPH, ANGPT1, AP1G1, AP2A2, AP2B1, AP2M1, AP4E1, AP4M1, APAF1, APBB1IP, APC, APC2, ARAF, ARF1, ARHGDIA, ARHGEF4, ARHGEF6, ARHGEF7, ARNT, ARPC2, ARPC4, ARPC5, ARRB2, ASAP1, ASAP2, ASAP3, ATF2, ATF4, AXIN1, AXIN2, BAIAP2, BAK1, BARD1, BAX, BCAR1, BCL10, BCL2, BCL2A1, BCL2L1, BCL2L11, BCL3, BDNF, BEX3, BID, BIRC2, BIRC3, BIRC5, BIRC7, BLM, BLNK, BMPR2, BNIP3, BRAF, BRAP, BRCA1, BRCA2, BRIP1, BTK, BTRC, BUB1, BUB1B, BUB3, CACNA1C, CACNB3, CACYBP, CALM1, CALM2, CAMK2A, CAMK2D, CAMK2G, CAMK4, CAPZB, CARD11, CASP3, CASP7, CASP8, CASP9, CBL, CBLB, CCNA1, CCNA2, CCNB1, CCND1, CCND2, CCND3, CCNE1, CCNE2, CCNH, CD247, CD4, CD8A, CDC14A, CDC16, CDC20, CDC23, CDC25B, CDC25C, CDC34, CDC37, CDC40, CDC42, CDC45, CDC5L, CDC6, CDC7, CDH1, CDK1, CDK2, CDK4, CDK6, CDK7, CDKN1A, CDKN1B, CFLAR, CHERP, CHMP3, CHMP5, CHMP6, CHRD, CHUK, CIRSR, CISH, CLTC, COL1A1, CREB1, CREB3, CREB3L1, CREB3L3, CREB5, CREBBP, CRK, CRKL, CRTC2, CSF1, CSF1R, CSF2RA, CSF2RB, CSF3, CSF3R, CSNK1E, CSNK2A1, CSNK2A2, CTBP1, CTBP2, CTNNA1, CTNNB1, CTNNBL1, CTNND1, CUL1, CUL2, CUL3, CUL4A, CUL5, CUL7, CYFIP1, CYLD, CYTH2, DAB2, DAB2IP, DAPK1, DAXX, DDB1, DDB2, DDIT3, DDX3X, DHX15, DHX38, DHX8, DLG1, DLG3, DLG4, DNM1, DNM2, DOCK1, DOCK2, DRD2, DTX1, DUSP10, DUSP16, DUSP9, DVL1, DVL2, DVL3, E2F1, E2F2, E2F3, E2F4, E2F5, ECH1, EFNA1, EFNA5, EGF, EGFR, EGLN3, EIF4B, ELK1, ELOC, EP300, EPHA2, EPN1, EPN2, EPO, EPOR, ERBB2, ERBB3, ERBB4, ERCC1, ERCC4, ERCC6, ESR1, EXOC2, F11R, F2, F5, F8, FANCD2, FANCG, FAS, FASLG, FBXO4, FBXO5, FBXW11, FBXW7, FBXW8, FCGR2B, FGA, FGF10, FGF2, FGF23, FGF7, FGF8, FGFR1, FGFR2, FGFR3, FGR, FLNA, FLNB, FLNC, FLOT1, FLT1, FLT4, FN1, FOS, FOXO3, FOXO4, FRS2, FYN, FZD9, FZR1, GAB1, GABBR1, GABBR2, GADD45B, GATA3, GH1, GHR, GIT1, GNAI2, GNAI3, GNB2, GNB3, GNB5, GNG2, GNG7, GNGT1, GNGT2, GORAB, GP6, GRAP2, GRB10, GRB2, GRK4, GSK3B, GSPT1, HCK, HDAC1, HDAC2, HDAC3, HGF, HIF1A, HLA-C, HNRNPM, HOMER1, HOMER3, HRAS, HSP90AA1, HSP90AB1, HSP90B1, HSPA1A, HSPA5, HSPA8, HSPB1, IFNA2, IFNAR2, IFNG, IGF1, IGF1R, IGF2R, IKBKB, IKBKE, IL5, IL5RA, ILK, INPPL1, INS, INSR, IRAK1, IRAK4, IRF3, IRF5, IRF9, IRS1, IST1, ITCH, ITGA1, ITGA2, ITGA2B, ITGA4, ITGAV, ITGB1, ITGB3, ITGB5, ITGB7, ITK, JAG1, JAK1, JAK2, JAK3, JUN, JUNB, KDR, KIR2DL1, KIR2DL3, KIT, KITLG, KRAS, KRIT1, LAMTOR2, LAT, LCK, LCP2, LEF1, LEPR, LIG3, LIMK1, LTA, LTBR, LY96, LYN, MAD1L1, MAD2L1, MAGED1, MALT1, MAML1, MAP2K1, MAP2K2, MAP2K3, MAP2K4, MAP2K5, MAP2K6, MAP3K1, MAP3K11, MAP3K12, MAP3K14, MAP3K2, MAP3K20, MAP3K3, MAP3K4, MAP3K5, MAP3K6, MAP3K7, MAP3K8, MAP4K1, MAP4K3, MAPK1, MAPK10, MAPK11, MAPK14, MAPK3, MAPK4, MAPK8, MAPK8IP1, MAPK8IP3, MAPK9, MAPKAPK5, MAVS, MAX, MCL1, MCM2, MCM3, MCM4, MCM6, MCM7, MDM2, MDM4, MED1, MEF2C, MET, MGRN1, MID1, MKNK1, MKNK2, MLH3, MLST8, MRAS, MTOR, MYC, MYD88, MYLK, NCF1, NCF2, NCF4, NCK1, NCKAP1, NCOA1, NCOA2, NCOA3, NCOR1, NCOR2, NEDD4, NEDD4L, NFATC2, NFATC3, NFATC4, NFKB1, NFKB2, NFKBIA, NFKBIB, NFKBIE, NGF, NGFR, NLK, NME2, NOD1, NOS3, NOTCH1, NOTCH2, NOTCH3, NOTCH4, NPLOC4, NR4A1, NRAS, NRG1, NSFL1C, NTF3, NTF4, NTRK1, NTRK2, NTRK3, NUP54, NXF1, OGG1, ORC1, ORC2, ORC3, ORC5, ORC6, P4HB, PABPC1, PAK1, PAK2, PAK3, PAK4, PAK5, PAK6, PARD6B, PARP1, PARVA, PARVB, PARVG, PCK1, PCK2, PCNA, PDCD6IP, PDE3B, PDGFB, PDGFRB, PEX5, PIAS1, PIAS3, PIAS4, PIK3AP1, PIK3C3, PIK3CA, PIK3CD, PIK3R1, PIK3R2, PIK3R3, PKN1, PKN2, PLCB1, PLCB2, PLCE1, PLCG1, PLK1, PLRG1, PMAIP1, PML, PMS2, POLD4, POLR1A, POLR1C, POLR2J, PPIE, PPP1CB, PPP1CC, PPP1R12A, PPP1R12B, PPP2CA, PPP2CB, PPP2R1A, PPP2R2A, PPP2R3A, PPP2R3B, PPP2R5A, PPP2R5B, PPP2R5C, PPP2R5D, PPP2R5E, PPP3CA, PPP3CB, PPP5C, PQBP1, PRKAA1, PRKAA2, PRKAB1, PRKACA, PRKACB, PRKAG1, PRKAG2, PRKCB, PRKCD, PRKCQ, PRKCZ, PRKN, PRL, PRLR, PRPF19, PRPF3, PRPF40A, PRPF6, PRPF8, PSEN1, PSEN2, PSMA2, PSMA7, PTEN, PTK2, PTK2B, PTPN1, PTPN11, PTPN13, PTPN2, PTPN7, PTPRC, PTPRJ, PTPRR, PTTG1, PXN, PYGM, RAB11A, RAB11FIP1, RAB11FIP2, RAB11FIP3, RAB11FIP4, RAB11FIP5, RAB22A, RAB4A, RAB5C, RABEP1, RAC1, RAC2, RAF1, RALA, RALB, RALBP1, RALGDS, RAP1GAP, RAPGEF1, RAPGEF2, RAPGEF3, RAPGEF4, RAPGEF5, RARA, RASA1, RASSF1, RASSF5, RB1, RBBP8, RBCK1, RBL1, RBL2, RBM8A, RBMX, RBSN, RCAN1, RCHY1, REL, RELA, REV1, REV3L, RFC1, RGL1, RGL2, RGS14, RHEB, RHOA, RHOBTB2, RIN1, RIPK1, RIPK2, RIPK3, RNF7, ROCK1, RPA2, RPA4, RPS6, RPS6KA1, RPS6KA2, RPS6KA3, RPS6KA4, RPS6KA5, RPS6KB1, RPS6KB2, RUFY1, RXRA, RXRB, RXRG, SAE1, SART1, SAV1, SETDB1, SF3B1, SF3B4, SGK1, SGK3, SH2B1, SH2D1A, SH3BP2, SH3GL2, SH3GL3, SH3GLB2, SH3KBP1, SHC1, SHC2, SHC3, SHOC2, SIAH1, SIL1, SIRT1, SKIL, SKP2, SMAD1, SMAD2, SMAD3, SMAD4, SMAD5, SMAD6, SMAD9, SMURF1, SMURF2, SNRNP200, SNRNP70, SNW1, SNX2, SNX32, SNX6, SORBS1, SORT1, SOS1, SOS2, SP1, SPART, SRC, SRSF1, STAM, STAM2, STAMBP, STAT1, STAT2, STAT3, STAT5A, STAT5B, STK11, STK4, SYK, TAB1, TAB2, TAF1, TAF7, TANK, TAOK3, TBK1, TBL1X, TCF7L2, TCL1B, TEAD1, TEC, TEK, TFDP1, TFDP2, TGFA, TGFB1, TGFB3, TGFBR1, TGFBR2, TGIF1, THEM4, THRA, THRB, TIAM1, TICAM1, TIRAP, TJP1, TLN1, TLR2, TLR3, TLR4, TLR5, TLR7, TLR9, TNFAIP3, TNFRSF10B, TNFRSF10C, TNFRSF10D, TNFRSF1A, TNFSF10, TP53, TP53BP2, TPR, TRA2B, TRAF1, TRAF3, TRAF3IP2, TRAF4, TRAF5, TRAF6, TSC1, TSC2, TSG101, TYK2, UBA2, UBA3, UBE2A, UBE2D2, UBE2D3, UBE2D4, UBE2E3, UBE2G2, UBE2I, UBE2L6, UBE2M, UBE2R2, UBE2U, UBE3A, UBE4A, UBE4B, UBOX5, UBQLN2, UBQLN4, UFD1, USP7, VASP, VAV1, VAV2, VAV3, VCL, VEGFA, VEGFB, VEGFC, VPS36, VPS45, VTA1, VWF, WAS, WASF1, WASF2, WASL, WEE1, WWP1, XAB2, XIAP, YAP1, YWHAB, YWHAG, YWHAH, YWHAQ, YWHAZ, ZAP70, ZBTB17, ZYX
